Paper: PMC11911197
Source: Rummagene, which extracts columns of genes from supplementary tables. Genes are given as human symbols even where the study used another organism, and not in the table's order.

Column: Table3.xlsx-Sheet1-gene
Genes (1299): AADAT, ZMYM3, SGCG, L1TD1, SEC22B, NXF1, LGI2, SEPTIN7, MBIP, TRIM21, PIN1, HTR1F, PCDHGC5, BLCAP, LTA, FAM135B, PSG3, HDLBP, CMKLR1, TYR, RPS6KB1, PLXNC1, KITLG, SHB, CDK2AP1, SYNGR3, KIAA1143, GNB1L, GPC4, FGFR1, STAT4, SCGB1D2, PFDN4, GNB4, USP36, NUP88, MLF2, STK39, CTSG, CYP3A7, SH3YL1, RPL13A, TEF, TRA, PSMF1, RABIF, PPP1R12C, CHL1, IL23A, STIM1, STRBP, ENO2, SCTR, TNXB, PSPH, CTAG1B, MBD1, CKM, GKN1, FZD7, NUP153, NKX2-8, CYBB, CXCL1, SATB1, MTMR1, THY1, CHRDL2, GNB1, LGR4, TGM5, STAG1, DDX49, KCNS2, NPTX2, RHOG, TCL1B, KDM4A, SSUH2, STAU1, FGA, BDKRB1, H2AC11, KRT31, CCL5, PAPPA, GSN, FXN, BASP1, GSTT1, NELL1, ALMS1, HSD17B7, DUX1, UNC79, LCP1, POLR3K, FOXC2, ENOPH1, SPRR2E, CLEC1B, LSR, ECI1, PGD, LARS2, NMU, RXRG, POLH, ADAMDEC1, TAS2R4, PRRC2C, NDUFC2, BARD1, ZNF154, GDF11, KIF26B, AAMDC, GRAP, C1QA, RGR, SLC25A10, CAMSAP3, PPP1R12B, NHP2, ZBTB48, APOH, MTFR1L, DCTN4, TRRAP, PYGO1, PRR13, PLIN3, NPC1, PITPNA, RPS8, CHPT1, RRP7A, VLDLR, ELMOD1, ASMTL, RPS2, RPL15, CALCRL, FAF1, NAA80, ARRB2, CHRNB3, GPX1, KIAA0753, CACNG3, CASZ1, RTL8C, PPP3CB, WASL, NSUN5, ZFYVE16, CD68, CUL7, CHMP2B, RHOA, MSH2, RTN1, TMEM8B, TST, ACOT7, FARSB, IFI35, ITGA2B, KLHDC8A, ULK2, BABAM1, UCP2, GSTM5, FCGR2C, PRP4K, CHD1, GSDMC, NSFL1C, EGR2, COX6A2, EDA2R, IFNA1, ZNF71, MAP7, SNRPA, OBSL1, SERPINB13, ATP1A3, INHBC, LANCL1, LAIR2, ASPA, GNAQ, RPS14, TOP2B, SPTBN2, EZH2, DBNL, HNRNPH1, S100G, CRY1, REN, SOD3, PEX6, RAG2, MMP7, CLDN7, SELE, RNF4, KAT14, GOLGA5, RAB13, WDR18, CFP, MS4A4A, PFAS, RELB, CCL20, H4C9, MAP2K4, FNBP1L, SLC16A3, RNF121, AJAP1, UBTF, ZDHHC7, SURF6, KIT, RPS6KC1, OSTC, CD164, CCN4, PPP4C, PTPRG, CDK9, DHX37, QPCT, C11orf16, GHRL, HLA-DOB, FGF21, UGT1A5, SIGMAR1, SMO, ZNF121, POGK, RABEPK, EXOSC10, PEX13, ZNF302, AQR, GNA11, CYP4F11, BCL7C, FGFR1OP2, HLA-C, P2RX2, H2BC7, DMD, DPP6, HOXC6, BCAS1, TEX15, RAPSN, STON1, ENOX1, RBBP6, MAGEA4, DDX28, EVPL, PSMA7, UBE2S, LIMK2, CASC3, CCAR1, FBXW4, PES1, PCDHGA8, F3, PPP1R16B, BAK1, NKX1-1, MKRN2, LIPA, BBS1, RP1, TAF9, PDE1A, KRT2, HAGH, HESX1, PTH, CD9, ST6GALNAC4, CDK19, CXCR6, SLC34A1, CCNF, EIF2B1, BGLAP, TEAD3, ABCA4, BID, P2RY13, CPSF2, F10, SLC8A1, ZNF157, PRKAG3, NOMO1, RAB30, MED21, SLC6A8, AKAP5, PARL, LBR, SS18L1, MKKS, TJP3, NDUFA9, CRYBA2, MAGEA9, MIER2, GIT1, SNRK, LGALS8, ASH2L, CYP3A5, RAB11FIP5, TTC22, NR2E1, KCTD5, GALNT6, SIX4, HS3ST2, ZBTB43, USP20, ACTG2, KIF15, ATP5PD, FOXA3, EVI2B, UGP2, COL7A1, SLC6A7, FLNC, GAPDHS, TSC1, SEC62, SOX14, KIF3C, CADM1, ADGRE2, CUZD1, AKAP8, ASB1, IL17A, LAGE3, TFDP1, TMEM33, ZNF208, ATP5MC1, ZNF45, LY6D, PDE9A, OR6A2, COMP, SLC5A7, AKIP1, DGKA, HECA, GNB3, CORO2A, NUP62CL, TOB2, CD2BP2, TPO, ARSG, SLC35H1, FGF11, CNN1, DNAJC4, CD8A, DRD3, PPP2R3B, TNFSF12, UBOX5, CALM1, PLCG1, TAGLN3, ZNF248, PPFIBP1, HNRNPK, MLANA, BMP2K, CPNE5, RORC, SPATA7, SLAMF7, MTIF2, DPYD, PAGE4, P2RY2, ZNF117, NRCAM, MAGEH1, C7, RHOBTB3, PLTP, EEF1G, DOP1A, WSB2, DOLK, FASTKD2, TNNC1, ELANE, ZNF165, TYRO3, GFPT2, CASR, ANP32D, CLDN3, PTMA, GLA, TMEM186, SSB, LARP4B, PAXIP1, EFR3A, TRA2A, SNX6, PAQR5, ELL, ZHX2, SP140, MAP10, HEXB, PCDH7, LUZP1, MYLIP, PLCB2, GJC1, IL33R, DKK1, CLEC4E, IRF6, MCCC1, SMAD9, ERAP1, LRRC37A, CCNA2, RHOC, PARD6A, G6PC2, ALAS2, ZSWIM8, SPATA2, FUT6, NR1D2, SCN10A, FCAR, TRIM14, LETM1, UGT2B4, TRPM4, ITGA1, BUB1, PNPLA4, SULT1C4, RPL12, FRMPD4, PPP1R1A, ESYT2, ROBO2, SYBU, SSH3, AKT1, MT-CO3, VCAN, FANCL, SRSF4, SLC25A1, DNAJC27, DNAJB2, B4GAT1, RAB8B, BCAS3, KRT83, THBS3, PIGB, EIF4G3, ARHGEF26, B4GALT7, SLITRK3, ANKRD36B, CLK3, PIGH, TIA1, RNF216, GPX7, FAM193B, RIOK2, KIF3B, IQSEC2, TMEM69, PTPN21, CTLA4, RADIL, VPS41, KLF13, UQCRH, NDC80, CDS2, BAHD1, RHD, COMMD4, DST, TSPOAP1, ADAMTS9, COL6A1, GTF2H3, STX16, ABL2, FLOT1, AKR1C3, HMOX2, PLIN4, FOXD4, SUPV3L1, IDUA, EDEM1, PNPO, SOS2, CHRNE, MIF4GD, THOC1, FLRT2, TPSAB1, CORO1A, TPD52L1, SLC25A19, PDHX, SLC35F6, GNB2, MICOS13, RGS5, AKAP9, GOLGB1, TRPM1, FILIP1, ATP6V0A2, RABL2B, PTGER2, RBMY1A1, PLPPR4, ST8SIA4, RPL7, NR2F1, FPR3, IFT54, EDN3, SPIN1, CEND1, REPIN1, CWC22, CDK10, CAPN7, BDP1, ISY1, SMARCC1, SLC25A17, PID1, HSPA1L, RAPGEF1, MSBP1, CLDND1, GLUL, GNAI1, NRIP1, RAB31, CLEC10A, GLRX, POLR2B, PHRF1, AR, MTMR6, NENF, PIN4, REM1, CCL1, RAB26, ANAPC7, COG4, BTNL2, FCER2, RSL24D1, GPN3, ADGRG2, ARSD, CDK18, CRACD, DIRAS2, SCD, AGPAT3, TBXT, ITGB3BP, DBH, ESB3, MT1M, PTPRR, TAL1, CLC, ABCA12, METTL3, PSMC3, MEGF6, FKBP1B, FOXF2, CSF2, PUDP, ZNF256, ADAM9, KCNK4, BCL10, AGL, GIMAP5, TMEM50B, WDR4, SHMT1, MOS, DNAJB12, TLNRD1, EEF2, FAT2, KCNF1, ZBTB6, UGT1A8, TRIM23, KIF21A, HDAC9, ALDH1A2, COMMD2, MYB, LMTK2, IRX4, DOK5, DMXL2, ZNF354C, MAP2, GAK, CSF1R, MAGEA12, MAPK8, KCNC3, THSD1, DCUN1D1, ADH7, B3GAT3, TSPAN12, GLO1, FNDC8, CERT1, TNFSF14, GTF3C5, CDH18, IFT25, HEATR5B, MAP3K11, GJD2, SARS1, SLC7A6, MYOG, BPI, QARS1, THBS4, NPR2, PPEF1, PRUNE1, RPTOR, CSNK2A2, TSR1, PRRG1, TMEM184B, TRPM5, FLVCR1, BARHL1, RPS6KA2, ECM2, UBE2N, PRKCD, SCGB2A1, BHMT2, RNF103, KCNJ6, TEAD1, TLR7, DOCK4, ATG7, TGFB1, PLEKHB1, GABRB2, APLP1, CARD18, LDLRAP1, PLGLB2, SOX8, OR2H2, CALR, SDC4, TRPC4, AIPL1, DNASE1, RABL6, MYD88, PHKA1, TMPRSS11D, KCNJ14, DZIP1, RBMXL2, COQ9, IL36B, GBA3, SLC16A5, PRPF38B, CDCA4, TBC1D10B, RPL23A, MTMR4, CHRAC1, C9orf40, CNTN6, VAV2, CRISP1, SIPA1L2, CFHR2, MKRN3, MYH10, BCL2A1, FBXO9, PMP22, PDE4D, NME3, TIPARP, RAPGEF6, NDUFS5, MAPK9, GAR1, SV2C, PSMA6, PLA2G2D, ZNF266, CROCC, ALLC, ANXA9, GPHN, SSBP1, TMEM158, VPS4A, RASA1, THUMPD1, NFE2, ATF4, MT-ND5, WDR47, ADRA1B, TERF2IP, FCER1A, ADISSP, ZNF207, DENND3, ABCC6, MLLT1, DRICH1, SIGLEC9, HES4, SUPT6H, ARF4, SHMT2, PEX2, ELOVL2, ACADSB, GLP1R, MUC12, TSPAN8, THBS2, GIMAP2, CYP2E1, STXBP2, CD47, PLEKHM1, ABCC1, SPAM1, GCHFR, ACADM, SMC1A, SCN8A, CAP2, TRAP1, ACSM3, CDKN1A, ELAPOR1, KCND3, MRPS16, RGS10, GPR161, ATP2C2, RAB2A, FBXW2, AQP3, OR1D2, CEP72, XPO1, FAM131B, HERC2, TRIM35, BIVM, THBS1, DYRK4, SLC25A15, GANC, OSGEP, SELP, CARD10, CLCA2, ISOC1, CAPN15, MYL5, ARHGEF10L, EIF5A2, PTPRM, ARHGEF40, ZNF771, PPP1CB, TRIB2, SMARCAL1, RNPEP, DCTN1, CSTA, TXNL4A, CLIC6, ALKBH1, DDX3Y, RIPK2, SPARC, KLK13, PPP1R14B, MED27, APOC1, RPL27A, WARS2, PFKL, MATK, CLN8, BMAL2, CAMK2B, PKM, TAOK3, PCDH19, H1-0, HBE1, IGF2BP1, CA10, DHCR24, ADAM20, PRKN, KLK4, FOXP1, PPP2R5E, MXD1, HEY1, A1BG, MB, EMX2, SLC24A3, CIC, PCDHB1, SLC25A14, NBAS, ATP6V1E1, MAGEL2, TYMP, SWAP70, USP18, WHRN, SEMA3G, SF3A2, FKBP15, FLII, PIAS1, TMA7, DYNC2LI1, KCNH2, ZBTB18, PLSCR3, CSPG5, MYOT, ELAC1, NCK2, MTUS1, MARK4, GOLT1B, KLHL20, RNF41, PRSS3, KLHL3, UBE2H, TRAF5, SLC17A6, FBXO46, COPB1, SEMA3A, TBX6, STAP1, UBE2C, VCX, CIZ1, KRT20, HPN, ARL4D, PIK3CB, PTGER3, CNN3, AQP2, ATP5F1B, ABCC4, SPPL2B, TRIM54, HTR2A, LETMD1, RRP15, SCGB1A1, SLC12A5, DCAF5, SIDT2, ETFA, BAP1, ARHGAP22, PLCB4, CD53, NALF2, VPS53, ALG5, MTA2, GUK2, KCNA7, GRHL1, ATP5F1D, HMGB1, H2AC4, EIF2B4, TMCO6, EEF1E1, GDA, DEFB103B, ZMPSTE24, LY6E, LHX2, ADRB1, GABARAPL1, PDXK, HSPD1, ZNF318, PITX2, UGT1A7, PRKD1, TENM2, ROBO4, GUCY1A2, ICOS, PSMC4, RPS6KA3, CER1, GFPT1, CSNK2B, SRA1, PCDHGA12, SLC75A1, DLG5, CPN1, INPP5K, SPINT3, WDR3, GSTA2, PILRB, PSMA5, U2AF2, CD37, CDH13, CNR1, ATP7A, MYO9B, EMC3, SYNPO, RPL32, ELF2, STX10, NID1, OLAH, TESK2, GABRR2, SLC30A4, CES1, PDZRN4, BTG1, ORM2, CCK, EPCIP, ZNF365, PKD1, CAMSAP2, SPINK2, TREX2, UQCR10, PSMB8, NDUFB8, CEP162, PRDM7, TSPAN13, CNR2, OR10G2, LY6G5B, EPHA1, NOP14, DROSHA, CRISP3, NMT1, SART3, CDC42EP3, MAP4, DSP, ANKFY1, ZRSR2, DBNDD2, DOCK9, OLR1, DLX5, GTPBP4, BMPR2, TMX4, HOXB7, GTF3C2, DIMT1, KLHL26, RELCH, CCL3L1, MRPL47, WNT2, H4C14, DUSP12, NRM, GPRC5D, JTB, CACNA1H, FBXW7, LHFPL6, IMMT, TRIL, SCN4B, MTHFR, EMD, SEMA3E, DTL, SNTB1, SEC61A1, LUC7L, ATP6V0D1, KCNJ13, TDRKH, HOXC10, FZD8, SDF2L1, TECR, KDELR3, MRPL50, CD101, ENPP5, CXCL2, KIF22, PTGER4, CDHR2, FUT7, DBF4, KLHL41, YWHAE, IGSF3, UTP20, WDR11, MAFK, FASTKD4, MARCO, DDX56, TRH, SNAPC4, YLPM1, RPL13, INSIG1, SLC17A2, TCTN3, SIK3, RAB38, MMP26, SPAG7, TTC38, TCF4, AFF4, PTPN7, ECHDC1, KLHL9, ZNF398, KLF3, CHRM1, ALAD, C3, PSMD11, HMGN2, GRM2, RRM1, ZNF839, DHCR7, ACACB, SLC10A3, XRCC5, KIAA1328, GOT1, CDK5RAP1, PRB4, NIPAL3, KIR2DS5, FTSJ1, CCDC91, BBS4, R3HCC1L, NPHS1, PLA2G4A, SPAG5, NDUFB1, RPL3L, GLOD4, IDH3B, ARHGEF15, ADARB2, MZF1, EIF2AK1, CCNJ, RBMS3, ANXA7, NRXN2, SPIRE1, ERCC3, FGR, ACOX1, ZNF136, MARCHF6, ANGEL1, GNG3, APBB2, KCNA5, ITPA, CD5L, SAP30BP, KLF12, AOX1, SLC6A5, TBC1D8B, PRMT2IP, SLC22A1, PGM3, LPAR6, FGF3, NXT1, GYG2, SMIM11, KIN, EXOC7, NOS3, RNF43, C5AR1, NDUFB4, CRIPTO3, CETN3, ITIH1, GRIN2A, BDKRB2, STYXL1, QSOX1, QRICH1, RAD21, ETNK1, LRRC4C, CCL16, THRAP3, CDC25A, CAPZB, RAP1GAP2, PZP, GSTM4, TNFSF18, ANKRD1, HIKESHI, CFH, AARS1, GCGR, GCH1, NRAP, H1-5, GNPDA1, CREM, FOXD1, SAFB2, TRMT2A, RSRC1, METTL1, UBAP1, ZFR2, CREBL2, GPX5, PARD3, ABHD6, HFE, RFPL1, DNMBP, ZNF202, DNAJB11, LMX1B, IREB2, HMGN1, NFE2L1, HERC3, VN1R1, POLD3, TRIM68, BMI1, CYP2B6, TMEM63A, NASP, SEMA4C, APTX, CAMK2G, POLR3G, CEP126, EPS8L1, ARL4C, FCMR, CYP2D6, MRM2, DOCK10, SPRR1B, S1PR3, UTP25, CLCN4, TLR8, SPAG8, HDDC2, AFF2, AVPR1B, VARS1, DNM1L, AKAP11, SLC25A38, ICAM5, PRAME, F11, TBC1D2, CSH2, TELO2, CUTC, SEMA4F, SLC13A4, MPP3, FAM135A, KCNK3, RAB36, GPHRB, STAP2, NFYC, TRIM24, NTN3, SLC6A4, ADAMTS7, CHAD, TAX1BP1, LAMTOR2, IFIT5, INMT, COPS7A, RDH11, PDE4C, CLTB, DMWD, OAZ1, RELN, INTS1, OR3A1, FAP, ABHD2, HOMEZ, AK3, NEFL, DRG2
